Paper: PMC3132853
Gene lists read by software from the paper's tables and supplementary files (Rummagene). Names were converted to human gene symbols, whatever the organism studied; row order is not kept.

Column: ceg-4-075.nxml--Gene
Caption: environmental toxicity have been tabulated and the function of the gene products described (Tables 1–**8**)  Genes associated with protection against environmental and metabolic toxicityAADACL3AADACL4AKR1A1AKR7A2AKR7A3AKR7LCYP2J2CYP4Z1CYP4A11CYP4A22CYP4B1CYP4X1GSTM1GSTM2GSTM3GSTM4GSTM5MTF1MTF2
Genes (19): CYP4Z1 CYP4X1 GSTM3 MTF1 GSTM5 CYP4B1 AADACL4 GSTM2 AKR7A3 GSTM1 AKR7A2 AADACL3 CYP4A22 CYP2J2 AKR1A1 CYP4A11 MTF2 AKR7L GSTM4
